Source: Rummagene, which extracts columns of genes from supplementary tables. Genes are given as human symbols even where the study used another organism, and not in the table's order.

Genes (1646): MVD, IRF4, RPL4, RAF1, ACAD9, RPL17, RPL21, SBDS, RRP12, COPE, FBL, IPO9, PGAM1, NUDCD2, NOL11, CNDP2, RDH14, FDPS, PDXP, SUCLG1, SART3, SLC3A2, UBA6, EPB41, YTHDC1, EDC4, AK2, PFKP, UTP11, RO60, NSDHL, REL, COPG2, NCKAP1L, ATP13A1, ERH, MRPS5, SRP72, LUC7L3, HP1BP3, SLU7, RPS18, HACD3, PPP1R7, KRT13, NDUFS2, RBM12, BMS1, DDX24, HK2, UBAP2, NIPSNAP1, RPS3A, DOCK8, RBM28, LSM14A, GATAD2A, SIN3A, SNX12, TRA2B, POLR2B, CTPS2, SLC25A10, RPL36, HLA-DQA2, SMC6, ITGB7, PUM3, PTDSS1, COPB1, RB1, DNMT1, PSMD10, PCMT1, TJP3, HLA-DQB1, HNRNPA1, ANXA11, SMARCA5, SLC25A11, ASNS, TECR, UBE2Z, BYSL, RPS16, RHOT2, NOP53, ACTR3, KRT1, NPEPPS, ARHGEF18, FUS, PPIL1, LAP3, CYP51A1, SMARCD2, RTRAF, TXN, PGK1, RAB14, WDR1, PSMD13, DNAJB1, SYNE1, LETM1, PSMA1, RPS15, RPLP0, MYL6, EPS15L1, ZNF546, USP10, SHMT1, SMC3, PPP2R5D, LDHA, FEN1, BZW2, H2AZ1, RRAS2, CRYZ, RBM25, PDE12, LYPLA2, CORO1A, SPTAN1, RNGTT, TOP2A, DKC1, PSMC2, NELFB, CBX3, GBE1, SEC11A, ARFGAP2, EIF3D, XPO1, MLH1, RPL7, PPA1, ATP5MF, DHX9, RANBP2, MTAP, MCM5, EIF5, GRAP, SLC2A1, NRP2, PRMT3, PDCD11, SYNCRIP, RPL24, ISOC2, EIF2B3, HDAC1, CSK, PALD1, WDR46, EIF3C, CCAR1, ELP1, BST2, NIPSNAP2, TSNAX, DDX19A, ALDOA, MRPS11, PSMC6, LONP1, TGM3, USP7, OARD1, MAP4K1, SFN, DDX23, HMGN2, EIF4A2, CCT7, H1-4, RPS7, STT3B, CHAMP1, ATXN10, RPS4X, CD38, NTPCR, ILKAP, BAG6, EZR, LRBA, RBBP4, ITGA4, HDGF, STRBP, DIAPH1, EIF3I, TMEM41B, TPR, NOP10, SRPK1, CTBP1, FARSB, DYNC1LI1, EIF3B, ESD, SP110, RALY, CPNE1, AP1M1, TBCB, MPZL1, ARPC1B, FABP5, S100A8, MRPS34, PDHA1, SKIC2, EIF3F, VPS26A, EIF3K, HACL2, SLC25A22, FAM162A, SRP9, MYH9, CDK1, HNRNPR, BCCIP, MRTO4, HNRNPC, GEMIN5, LRRC59, NAA50, RASAL3, DAP3, ATM, KARS1, CARM1, PDS5B, DHCR7, CASP14, PFAS, TLN1, USP5, SERPINB9, MDH1, LPXN, NSD2, IPO7, PHF6, ZC3H14, SRSF3, DCTN1, BPNT1, ARHGAP25, MRI1, POLR1A, NUP210, SLTM, OGT, HNRNPF, FASN, GORASP2, LANCL2, MEPCE, RPS14, RECQL, SLC25A6, RPL35, QRICH1, UBAP2L, RPLP1, CDC73, ATAD3A, KPNA3, FARSA, USP39, LGALS3, PPP6C, SLC16A1, VAV2, TCP1, PRPS1, NNT, CMTR1, RARS1, SMARCA4, XRN2, PTGES3, ATP1A1, CHD4, PTPN11, LDHB, SYNGR2, DHX16, EXOSC10, ANKRD28, AP1G1, WDR76, MAP2K1, OSBPL8, RAB2A, MTCH1, PCBP2, AKR1B1, GSTK1, SMCHD1, SAFB2, ARHGAP1, UBE2K, MRPL23, TWF2, S100A9, PSMD3, PSMC3, PDHB, PSAT1, NME2, TIGAR, CDK2, GAPDH, MTHFD1, DYNC1H1, SNRNP200, QDPR, GPS1, GLYR1, ACTR2, HCFC1, DGKA, TM9SF4, H2AC21, SPCS3, PTBP1, NUP85, MTREX, HNRNPH2, AP2B1, YBX1, SRSF1, SNRPA1, PICALM, DUT, PDIA3, CYB5B, HSD17B10, HCLS1, ARF3, FUBP3, FAF1, THYN1, ITPA, SYK, DDX41, GLUD1, ETFA, TRA2A, RPL18, PPP2CA, HLA-DRB4, TBC1D22A, SCFD1, SLC4A7, SAE1, ATP1B3, SP3, NEK9, OGA, NKRF, KRT14, IMPDH2, RBM26, RPSA, IGF2BP3, DXO, DNAJA1, GTPBP4, IPO5, PNN, DDX17, PARK7, GTF2I, CORO1B, ENPP3, XRCC5, DNAJC7, RPL10A, ATG3, COPA, TUT7, MCM6, ABI1, CD81, FKBP3, RPL8, KRT9, POLR2E, SNU13, SPRR2E, RBM4, RAB1A, NDUFV1, GCDH, RAN, PRKACA, PPIA, TMPO, PCK2, CD48, GLRX3, RPS17, ZC3H4, EPRS1, RPS29, RBM10, TFEB, RPL28, PAPSS1, RNASEH2B, PYCR3, IDH1, RPL26, RPL27A, COLGALT1, LRRC40, CHERP, AHCY, LYN, EIF2B1, UTP14A, CCT5, SHMT2, ECHS1, PIK3R4, DNAJC10, ATP5PO, VDAC2, RPL22, ANP32E, NIP7, AP2M1, RIC8A, CAND1, NIPBL, PRMT5, POLR1C, U2SURP, PPP1CC, EVL, LBR, EIF4G2, STIP1, ILF2, RAVER1, PSMD8, SAR1A, ARPC4, CANX, SNRNP70, NOC4L, HNRNPL, ASMTL, DTYMK, MYH10, HSD17B4, PALM2AKAP2, WAS, GAK, GANAB, RASAL1, FLG2, YWHAB, SPTLC1, RPS9, UBA1, IFI16, RPS25, ATXN2L, SLC39A7, ACP1, SAFB, NARS1, NPM1, ACOT9, DCXR, CPSF7, ARL6IP4, TARS1, ATP6V1A, LASP1, SF3A3, PELP1, PPP1CA, DDX54, COPZ1, NUP107, MTPN, SEC22B, PSMD6, PTPRC, RAB6A, METTL16, TM9SF2, GFUS, BCKDHB, MATR3, PDIA6, MAPK3, GNL2, CDC5L, PTPN23, NAP1L1, RUVBL2, PTK2B, ALB, CUL4A, OPA1, MRPL35, RPL6, KIF5B, RBBP6, PMPCA, PYHIN1, KIF2A, PDK1, NSUN5, RBM14, KDM1A, FERMT3, SF3B1, TARS2, PRKCA, NONO, SLC25A1, CLTA, METAP1, PSMD11, CLASRP, XRCC6, PUS7, CXCR4, PRPF19, CLPTM1L, HLA-DRA, VDAC3, PLRG1, TPT1, RPL23A, RSL1D1, FXR1, RCL1, DARS1, RPS13, MRE11, ARL1, VARS1, DNTTIP2, RPL38, CARS1, WDR82, CMPK1, TMCO1, KPNB1, LMNB1, NOC2L, DDX46, AARS2, MDH2, XPNPEP1, DLD, MAZ, PSMD4, ACAA2, RPS15A, MTCH2, COTL1, CYBA, PHB2, PPIG, JUP, ELMO1, PES1, UGGT1, EIF2S1, RPS23, ATP2A2, RPS8, IDH3B, RAB10, HLA-DPA1, DDX50, SURF6, ATP5F1B, HNRNPA3, KRT5, DCD, STT3A, PGAM5, OGDH, PCBP1, PMPCB, ATP5PB, H1-5, SERPINB4, COPG1, VPS13C, VASP, STK10, RPL3, MCTS1, CBR1, RPL37, BUB3, MAPRE2, ZC3HAV1, TBC1D5, MCM3, NAT10, BCLAF1, DBNL, ICAM2, STAT6, CCT8, IPO4, PABPN1, ADSS2, HSPA1A, ERO1A, CRNKL1, PRSS1, SNRNP40, NCCRP1, GMFB, ASCC3, DRG2, GCN1, PDCD4, FOXK1, LRRC32, AASDHPPT, UBXN1, CELF1, HNRNPD, AHSA1, APOBEC3C, ZNF22, RPF2, LARP1, RAB7A, CTU1, BRD4, EIF2S3, MRPS7, RPL15, ACACA, MAPK13, SRRM1, KRT6A, DDOST, CPSF3, ZMYM3, MACROD1, NCAPD2, PDIA4, GMPPB, PATL1, SERBP1, ASH2L, ANKRD44, YLPM1, CTNNBL1, DIS3, SACM1L, PRDX1, SMARCC2, ADAR, CALML5, PGLS, SUPV3L1, RASGRP3, VRK1, PLK3, RPN2, MTA2, SNRPE, TRIP12, RPL18A, ARF6, MRM1, CD40, RELA, S100A7, PPP6R3, TBCA, UBR4, SNRPD2, PPP2R2A, HADHB, RASL10A, SLC25A4, SND1, DRG1, KPNA6, ARG1, MAPK1, LHFPL2, NKTR, DCAF7, FGB, PSMD12, PRPF4, SNRPF, AP1B1, PTBP3, EWSR1, ME2, HMOX2, CD70, CNN2, FLAD1, NUP214, UCHL3, PRPSAP2, VPS29, KDM2A, GALK1, TPM3, L2HGDH, IMP4, TAMM41, TCOF1, NCAPG, TRMT10C, NUP155, PSMD1, KRT34, VIM, CAPZA1, HSP90AA1, PRKAA1, EIF3J, F5, PSMD9, CAP1, NPLOC4, IDH3G, UQCRC1, APRT, RHOA, ETF1, PGD, HMCES, NOC3L, EIF3L, FTSJ3, TUBB4B, TMX1, NEDD8, EIF4A1, NOP14, OSBPL3, DLAT, CORO7, MRPL2, EEF1G, RRP7A, TASOR, MRPS14, KIF22, RPL29, MSH6, NCBP1, FKBP4, EEF1A1, TNPO3, PCNA, SEC23B, SMC4, SF3A1, MEF2B, CD22, PSMD2, TTN, TEKT3, SRSF5, TPP2, UPF1, HINT1, RPL36AL, HADH, IQGAP1, DNAJA3, GATAD2B, PAICS, IMMT, CHD2, GPI, FAM120A, YARS1, PLCG2, GAR1, RAB11B, NMT1, MAPK14, RPL7L1, CALR, DDX18, LARS1, LUC7L2, NOL6, KRT4, TSR1, GSTZ1, AKAP8, F2, PRPF40A, THOC2, SRSF9, ACAT1, GRK2, PMVK, CLPP, LRRC47, NFKB2, NUP188, NECTIN1, CLTC, GNE, ABCF1, PDCD6IP, ROCK1, HK1, NDUFB4, SUPT5H, RPL11, MSN, CORO1C, NXF1, CRKL, SQLE, ACTB, EIF3E, EMB, NOP2, NANS, SEH1L, TCERG1, ANP32A, RPL31, PHF5A, CLIC4, RPS2, VARS2, BAG2, NUMA1, SWAP70, DHX30, IGSF8, NAA10, ACIN1, CCAR2, ATP1A4, MEMO1, ARHGEF2, PHB1, ACAT2, VPS35, FN1, SERPINB3, RPN1, PPP1CB, YARS2, SEC61B, NUDT1, POLD1, ARPC5, IARS2, WRNIP1, SRRT, EHD1, EIF2B4, FKBP5, RFC3, WDR43, SNX6, SON, ACAP1, DDX39B, ACTC1, CS, FLOT1, HUWE1, LY75, MSH2, CLK3, SGTA, CTDSPL2, NUP98, CBFB, SLC25A5, RPS28, NUDC, GRHPR, RAB8A, DDX27, ARMC1, ZC3H18, CDSN, CKAP5, CYCS, WARS1, KRT33B, RAC1, ACSL3, MTA1, VAV1, HSPA8, ABR, CD37, PFKM, HLA-DRB1, CNOT1, OAT, LSP1, ALDH16A1, POLR1B, PDS5A, RRS1, RPL19, SMARCB1, SAMM50, PABPC4, CSE1L, MMS19, RPA2, COPS5, MS4A1, OSBPL10, CYFIP2, CDK11B, KMO, KHDRBS1, VPS4B, GFPT1, CIAPIN1, AP3D1, KPRP, XPOT, EFTUD2, SFXN1, HLA-DPB1, PTPN6, EP300, ELOB, CAD, PRP4K, ETFB, CAPN1, CTPS1, PRPF8, MIDEAS, TSLIG3A, HNRNPAB, NUP133, RRM1, KRT78, DNAJA2, YTHDF3, TTLL12, SENP3, PARN, ALDH9A1, H2BC11, NOP56, RANGAP1, BSG, RFC4, RANBP1, RAD50, STOML2, MAVS, TBL1XR1, NUP62, GYS1, HNRNPK, CLIC1, RBM27, CEBPZ, ELOC, RBBP7, SAMHD1, COPB2, DDX56, LMAN1, SUMO2, CSDE1, OXSR1, AQR, FUBP1, RRP8, CDK9, RPL5, ILF3, CHORDC1, ACLY, RBM42, CUL3, SHPK, NOL9, SCAF4, SUCLA2, TOP2B, HMGB1, UBTF, PUF60, TM7SF2, IRAG2, SNRPD1, MMUT, BOP1, NCOA5, CISD1, HSPD1, RBMX, RPS6, G3BP1, BAZ1A, INSR, CYFIP1, ST13, LCP1, U2AF2, KPNA2, ACTR1A, SF3B2, CD79B, UTP18, DCK, PCCB, GSPT1, DARS2, CPSF1, TPI1, ARFGEF1, ENO1, NFKB1, DHX15, BZW1, TUBA1C, PRKDC, PPP4R3A, STAP1, MFGE8, HSP90AB1, SEMA4A, EIF4G1, NT5C2, EIF5B, RAB5C, RPL10, DSC1, NDUFA9, CYB5R3, CDC42, RAB18, AKR1A1, MYO1G, PSMA6, TUBG1, NAA15, SLC25A13, ZFR, RPL39, CSNK2A1, CPSF2, NUCLEOLIN, NEO1, OSBP, GLO1, FBXL18, LRPPRC, GRB2, UQCRC2, TMT1A, NUP93, ANXA2, RPS11, MAPRE1, RPL30, RPS24, RPS12, YWHAE, ADH5, PLEK, CBL, FAU, IDH3A, AHSG, TIMM50, PPM1G, RNPS1, PAPOLA, U2AF1, RNH1, DDX42, RBM39, MRPL22, NIFK, ESYT1, CAT, TIMM44, KRR1, CAPZB, CPSF6, NOP58, ABCB7, KHSRP, KRT85, ATP5F1C, POGZ, ATIC, PARP1, RAB21, AIP, KRT2, PCCA, BCAS2, NUP153, MACROH2A1, CNBP, EEF1D, LLPH, HBB, SEC23IP, RDH11, MCCC2, HSPH1, TUBB2B, SRSF4, AHCTF1, LCK, SUGT1, SEC61A1, MRPS17, EIF2S2, NSUN2, ANXA5, WDR36, TCL1A, PSMA7, PYCR2, RFC5, RRP1B, RFC1, SLC29A1, CD79A, PPP1R8, KIFC1, PSMD14, SBSN, RPS3, ACTR1B, NOL10, EIF3A, EIF4A3, CD2AP, MRPL47, CENPV, TIPRL, CLSTN1, BIRC6, ABCF2, TSFM, ADNP, RPS26, TIAL1, PRPS2, SF3B3, FAR1, PCYT2, CUL1, ADSL, TARDBP, NSA2, SRP68, G6PD, STRAP, PRKAR1A, GSTP1, MCM4, CBX5, TFCP2, RPL13A, MTPAP, SNRPD3, KRT79, HSPA5, HNRNPH1, TP53, FAM234A, PRMT1, SEC31A, ATOH1, HSD17B12, STK4, FH, SRI, WAPL, TAF15, NLE1, ARHGDIA, IMP3, EEF1B2, ATP2A3, SSR4, NDUFB10, DNAJB6, PSPC1, PFKL, HNRNPUL2, MAP4K4, RAB35, WDHD1, HNRNPUL1, DHX36, DDX55, WDR18, HSPA9, TAGLN2, TRAF4, EIF4E, SSRP1, SEC24C, POLR2A, LDAH, RHOG, BROX, HELLS, ST14, IARS1, SLC1A5, NAE1, THRAP3, KRT84, INPP5D, NDUFS3, CCT4, INTS5, RAB1B, C3, ZMPSTE24, VAPA, GTPBP1, AIFM1, ICAM3, MYCBP2, KPNA4, GNAS, PSIP1, ANAPC1, KPLCE, MCM7, NSF, PRDX2, UCHL5, SNW1, HEATR1, ABCE1, TAOK3, SLC25A12, SLC25A40, BRIX1, MAGOH, FLG, SEMG1, OTUD6B, STXBP2, RUVBL1, DYNLL1, HASPIN, EIF3H, SLC25A3, SRM, MPI, PRPF6, ARCN1, UMPS, RPL37A, NME1, NDC1, WASF2, ELAVL1, PRKCD, DDX5, SF3A2, TRIM4, HSPA4, IKZF3, ALCAM, TBL3, TBL2, IDH2, LARP7, NUP205, HNRNPU, RAB30, JAGN1, MCM2, APOBEC3G, EIF2A, CYBB, PAK2, RAB3GAP1, UBA2, PSME4, ALDOC, DDX21, PSMC4, PPIF, SLC44A2, FCRL3, GNL3, ATP5F1A, SNRPB, TRIM28, SMC1A, UBR5, PKM, RBM22, KRT17, WDFY4, PRPF3, RPL7A, UQCRFS1, PDF, ZNF318, SBF1, GSDMA, GNB1, RPS27, POLDIP3, NUP50, ARHGEF1, BCS1L, RELB, SUCLG2, RPL12, RASSF2, POLR3A, ACO2, PAAF1, ACSF3, HDHD5, DBN1, WDR3, NUDCD1, LYPLA1, BABAM2, HADHA, P4HB, PAFAH1B1, EIF3G, NAP1L4, GDI2, DDX6, ALDH18A1, CDC37, EIF5A, CFL1, DDX52, YWHAG, DDX1, TUBB, FCF1, RPL32, POLR2C, SYMPK, CPNE3, MSI2, PEBP1, PSMC1, HTATSF1, PTRH2, MBD1, CCT2, CYC1, YWHAZ, PYCR1, SF1, VCP, RAE1, ABRAXAS2, EIF2B5, SUN2, TM9SF3, XPO5, ACSL4, HAT1, KRT80, ELF1, CSTF2, PHGDH, TALDO1, CLINT1, KDM3B, BAZ1B, ARPC2, ATP6V1B2, RPL13, DNAJC11, SOAT1, AGK, HNRNPDL, PRDX5, TRAP1, ADRM1, OTUB1, ENOPH1, PRDX6, DLST, ALOX5, DHX32, UCHL1, RCC2, AP3B1, TKT, DENND4A, DPM1, RFC2, LARS2, SLC7A5, TES, GART, HCK, TRAM1, LMO7, WDR77, ABHD14B, SLC25A20, RAB3GAP2, BLVRB, NUP160, SLAMF1, TUBA4A, PSMD7, PCID2, RBM15, CD72, RPL35A, SERPINB1, DOCK2, SDHA, UGP2, MTHFD1L, ICAM1, LYZ, NLRP2, ERVFC1, YWHAH, SUPT16H, COASY, SNRPC, MRPS2, SRSF7, CCT3, CSNK2B, SCHIP1, AARS1, POLD2, IK, SRP14, UTP6, SUPT20HL2, DCAF13, RRP1, PPME1, RPL27, MYBBP1A, UTP20, USP9X, HNRNPA2B1, PFN2, GMDS, RPL34, SFPQ, ELAC2, UTP4, FAF2, TMED10, TPX2, FKBP15, RCC1, ARPC3, CCT6A, RPS5, SUPT6H, ATAD2, PLPBP, SAP18, ACADM, RPA1, GMPS, CSTB, GNB2, POP1, PABPC1, AKAP13, ARHGDIB, MIF, PPP2R1A, TP53RK, STX7, ALDH1B1, DNM2, NDUFS1, OLA1, PDLIM1, NDUFA10, SMC2, AGPS, ANP32B, POR, MTA3, PSMC5, ALDH5A1, RPS27A, CACYBP, DSG1, HMGB2, TLK1, OXR1, CALML3, FCRL2, RPLP2, HNRNPM, SRSF10, ARHGAP45, TRRAP, PA2G4, DIMT1, MYO9B, FANCI, CHTOP, MVK, ALG5, SEC23A, RACK1, KRT16, LMNB2, HNRNPH3, AP2A1, VTN, EIF6, ANXA7, SSB, PAFAH1B3, NAMPT, MAT2A, GNAI2, TCEA1, RPS6KA1, CAMK2D, ERCC3, ANKRD13A, PFN1, CARHSP1, EMD, NOB1, GPATCH8, PLEKHF2, SRRM2, VDAC1, RAP1A, HNRNPA0, DSP, GET4, AKAP8L, RNF5, KRT77, LAS1L, APEX1, MCCC1, DPYSL2, WDR33, MYO1E, TK1, DDI2, RPL14, MT-CO3, STK26, HMGCS1, ALKBH5, DEK, USP11, MCMBP, PRPF31, NASP, ARF5, GNL1, UBE2V1, AIMP2, RPS19, KIF2C, EEFSEC, MBNL1, ARGLU1, ASIP, HRNR, RAC2, TUFM, DAZAP1, MKI67, KRT10, NUDT21, YWHAQ, GMIP, NUP35, BTK, RTCB, PWP2, ACTN4, MT-CO2, UBA3, TNPO1, UBE2M, RPL23, TOMM40, PKP1, RAB5A, IDE, WDR75, UPF2, PGM1, IKZF1, DDX39A, PLEKHA2, DECR1, RPS20, DDX3X, EEF2, PEG10, UBE2I, RFTN1, TOP1, NBN
Column: 41467_2021_27280_MOESM12_ESM.xlsx-Fig_2d_and_e-Unnamed_1

Genes (1692): DXO, ANXA2, APEX1, RBM17, CD38, CARM1, PSMD13, HNRNPM, ALB, RPS25, RHOG, ITGA4, EXOSC10, STK4, FAM120A, HNRNPD, RPS6, MAP4, PSMD11, RTRAF, UTP6, PCCB, SRSF6, NOP9, OTUB1, AIFM1, ARL6IP4, USP36, SF3A3, MYCBP2, SMC1A, RPL8, ACTR3, SON, SBF1, RUVBL2, COASY, TAGLN2, LANCL2, RBBP7, SRP68, PPP6R1, VPS35, PSMD10, NCOA5, PAK2, PYHIN1, MCM7, PLRG1, DNM2, CNOT1, VDAC1, MATR3, IDI1, YARS1, RPS3, MDH2, KRT5, NUP98, PRDX2, MAD1L1, PHF5A, CUL3, RPL3, ATM, SMARCD2, MYH9, UBA3, RANBP1, ALDH16A1, YARS2, FEN1, SENP3, PSMD14, WDR43, RPS18, TIMM50, RPL13, RPS5, CSTF3, ADNP, MPST, NSUN5, WASF2, ESD, GYS1, IKZF3, SLC16A1, EIF3D, MDH1, BAG2, ATP1A1, FLG2, GCN1, RPL6, SMC4, AARS2, H2AX, PPIA, RPS26, UTP18, KIF2A, PSMD7, MYO1G, RNH1, GEMIN5, PRPF19, SLTM, CPSF1, HDLBP, LONP1, MEF2B, TRMT61A, DNMT1, SF3B2, UCHL1, PSMA6, RAB21, STX7, UBE2J1, CNP, KHSRP, RPL10A, RCC2, HCLS1, AP3M1, CDK11B, BRIX1, ACAA2, COPE, DIMT1, DSC1, EIF4A2, NELFCD, VAMP7, PEBP1, ACTR2, GAPDH, UBR4, IPO7, H2BC11, SKIC8, G3BP1, RRP7A, TRIP12, GALK1, SEC31A, DCAF13, STAT1, RPS23, UTP14A, HSD17B4, COPZ1, RALY, NOC3L, DNAJB1, SMAD3, UMPS, CYCS, PDE12, RPL24, LILRB1, RPL22L1, NOL10, GALE, RBM10, MLH1, PKM, GLUD1, EIF3I, RPL39, PRP4K, GMIP, DCK, HSPA4, RPL7L1, MED20, ABRAXAS2, VPS4A, KPNB1, RPS11, ELAVL1, PSMC1, PCF11, PAFAH1B1, SMARCA4, CFL1, ANKRD13A, TPT1, ATP2A2, ASH2L, SF3A1, GRAP, PSME4, NOP58, G6PD, LY75, FKBP4, PRDX6, MCMBP, HEATR1, DNAJA2, NME2, PPA2, RIOX1, DDX27, SCAF11, CAMK1D, BZW1, RPL37, ATP5PO, AP3B1, ABCE1, HTATSF1, PSMD3, HLA-A, TK1, RPL19, MAP2K1, KRT2, SLC35B2, OGA, CD22, DDX5, MAP2K2, RBM15, PTK2B, RECQL, KARS1, PHACTR3, EIF3M, RAD50, ERO1A, HNRNPF, CISD1, RNASEH2B, PTBP3, TPI1, PTPN6, SRI, VDAC2, CDK5, PPP1CB, PTGES3, VPS13C, FLG, PSMC3, TRAF4, RPL32, CCT6A, LARS1, OSBPL8, CD19, FAR1, USP39, HNRNPDL, TRA2B, SYMPK, EEFSEC, IDE, RBM27, PARN, UBA1, RPS21, NNT, NARS1, FUS, RPS3A, PDCD11, SMCHD1, SWAP70, AVL9, ZFR, CBX3, PRKAR2A, RPS10, SRRM1, ISOC2, PA2G4, CXCR4, LPXN, IWS1, ELF1, AKR1B1, NOP2, ARFGEF1, MRE11, TIGAR, RBM14, SIN3A, SREK1, AGK, CYFIP1, DDX1, PLEKHA2, DDX23, PLXNA1, SMARCC2, MRPS5, TUBB, CSK, POLR2E, MYO1C, RAB2A, MSN, TBCB, CDC5L, RPL23, VPS4B, LDHA, SEMA4A, CYC1, HK1, DOK3, VAPA, AQR, HINT1, PDXP, GFPT1, CAPZA1, KRT78, YWHAE, KRT4, STK38, DDX39A, SYNE2, AP1B1, HNRNPH1, RPLP2, ZC3HAV1, KRT13, DDX24, ARHGEF7, CDC40, ALDOC, RAB35, ABCD1, KRT17, SAR1A, COPS6, RPS4X, ACTN4, PTPN11, ATP2A3, SUB1, ACAT2, CMTR1, H2AZ1, LRRC47, HDDC2, VCP, PMPCA, AIMP2, DDX3X, DHX36, MEPCE, MTHFD1L, MT-CO3, SEC61A1, NUP88, RPN1, KDM3B, CDK2, PFKM, UBE2I, CTR9, PGAM1, NEK6, ME2, RPS17, RNPS1, RANGAP1, CHD4, PIN1, ZC3H11A, VARS1, EIF3H, AK4, ARHGDIB, RBM22, GIT2, UBTF, PSMA1, RAB1A, SEC23IP, OGDH, NUP35, DDX52, TIPRL, NFKB2, SIRT5, ACTL6A, MARCKSL1, NOL11, KHDRBS1, ALOX5, DCP1A, UTP4, PUF60, TRIM4, DYNLL1, DDX41, NDUFA9, CDK9, PCBP2, PFKP, PUM3, DNM1L, PRPF6, STAT6, PCNA, IPO4, KPLCE, THBS1, PRMT1, CD37, LYPLA2, U2SURP, NPLOC4, CDK1, ARF3, EIF2S1, GRWD1, ACP1, NCF1, TUBA1C, HSP90AA1, MAPRE2, HSPA5, EHD1, CNN2, RRS1, VPS29, CYB5B, YLPM1, PPP1R18, DCXR, CLIC4, UCHL3, YTHDF3, PPIL1, RPL22, HACL2, KDM1A, FBXL18, NIFK, STOML2, TNPO1, CHTOP, SRSF11, CUL2, AIMP1, POR, MAP4K4, ATIC, RFC3, SRSF1, HUWE1, F2, TPM3, NCKAP1L, ZNF24, AP1G1, MTHFD1, UBA2, ALCAM, PYCR2, TAOK3, ANXA11, CYBB, RAD21, NEO1, FCRL3, VTA1, THOC3, POP1, DDX21, TRMT6, CUL5, RRM1, PPP6R3, ZC3H12D, NAGK, DDX39B, MRPS18B, TBL3, FASN, IRAG2, WDR46, NUDT1, RFTN1, ACAT1, NTPCR, DNAJC11, MTCH2, SUCLG1, ZNF546, ADI1, RHBDF2, RPS15, ACTB, RPS12, RPL35A, DARS1, IDH2, PATL1, PUM1, CAP1, GLDC, PMVK, GATAD2B, HNRNPUL1, DDX6, GDI2, NCBP2, IKZF1, ASNS, SUN2, CCT4, RPL7, ATXN10, IARS2, PFAS, ATP5PB, HMGN2, YWHAG, BPNT1, PAPOLA, NOL6, SCP2, TRMT1L, UHRF1, PCCA, UPF1, NSF, ASCC3, NASP, YWHAH, PLCG2, PHGDH, UCHL5, PRKAA1, RPS27, ACLY, DGKA, HNRNPC, PMPCB, MAPK14, SMAD5, TRAPPC1, ARHGDIA, EEF1D, ARPC4, CANX, TCOF1, POLR2C, GPI, DBNL, YWHAB, RO60, AKAP8L, RARS1, DNAAF5, ORC3, TARDBP, DDX47, ALDH1B1, CELF1, UFC1, WDR36, LIG1, NCAPG, RPA3, ITGB7, PDIA4, EEF1G, MCM2, LUC7L2, TMT1A, DCAF1, HNRNPL, HADH, KANK3, SRP72, SPTBN1, PFKL, NUMA1, RBM12, WAPL, YY1, HMGB2, PPIH, STK25, MDN1, MEMO1, CHORDC1, ABR, MARS2, ITIH2, TEX10, ICAM2, HNRNPR, DNAJC7, MSH6, FAF2, ARHGAP45, DHX15, ABT1, PGLS, CWF19L1, DDOST, XRCC6, UQCRC2, UGGT1, LRWD1, FDPS, TP53, APOBEC3F, TTLL12, GSTZ1, SNRPE, RB1, CAD, HNRNPK, RPS6KA1, PEG10, BAZ1A, DLST, MTPN, IPO5, MAP1S, ARHGAP17, NSDHL, HLA-DRA, RFC4, TRAP1, RPA1, NPEPPS, HNRNPA1, SRP54, NUP210, ZNF318, CHD7, DOCK8, OXR1, RBMX, HSP90AB1, EIF4A1, XPO1, HNRNPA3, SH3BP1, WDR82, SEC24C, CDK6, PUS7, METAP1, TRIM28, LRBA, SFXN1, DNAJC10, KRT6A, HMCES, CYP51A1, XPOT, SRRM2, ATP13A1, DNAJA3, DOCK2, SACM1L, ABHD14B, RAB30, SRSF10, ILF2, IDH3G, VRK1, SAMHD1, DTYMK, ALDOA, RPL31, PLEK, MCCC1, ZNF22, HNRNPH2, SLC25A1, SRPK1, SERPINB1, PPP2R2A, GFUS, RAC1, AHCTF1, ADH5, ETF1, HP1BP3, BYSL, IDH3B, DSP, ATP5MF, AKR7A2, NCAPH, DDX54, GNL2, DMXL1, MBD2, PRKCA, GNL3, DHFR, NSA2, ATG3, FARSA, DCPS, OLA1, PPP1CC, EIF4A3, ACTC1, CCAR1, DDX51, DHX38, PRMT5, RAB1B, LRPPRC, HACD3, AASDHPPT, IMPDH2, RRP1, GSPT1, COXFA4, TWF2, HSD17B12, UBE2V1, PGM1, RPL11, RPS28, PDHB, VPS26A, TM7SF2, ETFA, CRYZ, MRPS34, SNRNP200, MTAP, SUGP2, MCM3, VTN, RBM26, VCPIP1, ICAM1, DEPTOR, SNX12, RPS2, AATF, ATP6V1A, RPS6KA3, SEC23B, GLYR1, RPN2, RPL13A, CNDP2, RPLP0, ZMYM2, FCRL2, TPR, PSMD2, USP9X, ARF5, POLR1A, MYBBP1A, RCL1, MAP2K3, BCAS2, CMPK1, MKI67, SART3, OSBPL3, DDX46, OARD1, DGCR2, GART, SCAF4, BAG6, SNU13, PAFAH1B3, GAMT, CD79B, EIF5, EIF3F, NUP133, BTK, MRPL23, PPAT, NEK9, TARS2, DDX10, XPO5, THRAP3, RANBP2, UBR5, RAE1, CPSF3, UTP11, VDAC3, RAB14, RPL18A, SNRNP70, ELMO1, SAFB2, HDHD5, CAMK2D, SEC23A, RASAL1, SSR4, BUB3, RNF20, NCBP1, SLC4A7, OSTF1, NDUFS2, RPA2, MAP4K1, FAM111B, ACAP1, RASAL3, DYNC1H1, HARS1, NUP214, DDX50, VASP, TCP1, BCLAF1, PSMC6, KIFC1, ARPC2, DDX56, KRT10, MIF, POLDIP3, PPP2CA, ABCF1, SEC61B, CYB5R3, PSMD6, HINT2, TCERG1, PNN, PHIP, NUP155, RPL10, HSPA8, RPL35, CBX5, EEF1A1, TRA2A, TBPL1, STT3A, RPLP1, AKT1, EIF3C, KRT1, KPRP, ARHGEF2, PSPC1, RRP8, YWHAQ, CALR, SF3B6, TFRC, RAB6A, PSMD8, CDC37, ARHGEF18, OSBP, NKRF, USP14, EFTUD2, COPB2, PGD, NOC2L, GATAD2A, ARHGAP1, MRPS14, WDR12, FRG1, UQCRFS1, WDR18, NDUFB4, GRK2, TIAL1, EIF4E, SP110, CCDC25, GBE1, HADHA, PPIB, DCTN1, OSBPL10, LUC7L3, ALYREF, FUBP1, MSH3, LAP3, S100A7, HNRNPUL2, PGK1, SRM, NAE1, EIF2A, FTSJ3, PHB2, DIDO1, RPS29, GNB1, RPL23A, NDUFA10, POLR2B, PRKDC, CSTB, PRKCD, RASGRP3, H2BC12, CFAP20, SLC25A19, DHX32, TMED10, ILKAP, EIF5A, FKBP5, SNRPB, YBEY, ETFB, CPNE1, LRRC59, ACAD9, HSP90B1, GANAB, BST2, RPL37A, DHCR7, AK2, ARPC3, PYGB, ATOH1, GRHPR, PSMD1, WDR74, MYO1E, RNGTT, HCK, AP2A2, PSME2, LYPLA1, EEF2, EIF2S3, KRT9, PSMD12, UBAP2L, ARCN1, USP10, HRNR, ITPA, SNRPD3, MAPK13, FABP5, LARS2, HLA-DRB4, RPL28, PTPRC, DNAJC13, EIF4H, PTBP1, SERPINB12, TBL1XR1, RBM25, LARP4, PSMD9, TRMT112, RSL24D1, DKC1, SMU1, EIF3K, CACYBP, SSRP1, PDIA3, EIF3L, PAICS, RFC2, CDK13, CSTF2, RPL27, ACADM, PDS5B, STIP1, SLC25A22, PRPSAP2, ARGLU1, PRDX5, NUP205, NUDT16L1, PGAM5, GLO1, C3, DIAPH1, RRP1B, COTL1, RPL34, NOP53, CTPS2, SHMT2, PABPN1, C1QBP, USP5, CEBPZ, MAPK3, FAU, IVD, SNRPD2, APBB1IP, NACA, SLC25A11, SSB, NAA50, RRP12, PRPF40A, SND1, TOMM34, POLR2H, GNAI2, POLR2L, OPA1, RAN, MOB1B, AHCYL1, LRRC40, MCTS1, ACYP2, SLC3A2, CLIC1, DNTTIP2, HAT1, SMC2, CDSN, UIMC1, ACACA, TBC1D5, RAB10, EIF5B, NUCLEOLIN, PAFAH1B2, IMP3, MT-CO2, DARS2, RFC5, HSPH1, PALD1, LMNB1, MYL6, RPL26, TSLIG3B, TXNL1, AIP, NCAPD2, LDAH, ECHDC1, KPNA3, BUD31, HCFC1, TGM3, HMGCS1, LMAN1, CTNNBL1, KPNA4, SF3A2, TUFM, ARPC1B, CAT, RHOA, CCAR2, GAR1, PFN1, PRPF4, NCR3LG1, RPL29, YKT6, ARMC6, GSTP1, DDX18, PLK3, SGTA, EMG1, PSMC5, TOP2A, SMARCA5, DHX30, CUL4A, MCCC2, SNRPD1, MTCH1, ARPC5, ST13, DAXX, POLR1C, DDX42, LSM4, RPL14, NECAP2, DRG2, WDFY4, POLD2, ATP5MK, NOB1, EIF2S2, TES, ARL8B, ARSF, PPP4R3A, CPSF6, NONO, LMO7, DTX1, ERCC3, FANCI, SF1, CTPS1, OXSR1, GNL1, MPI, CSNK2A1, NDUFA13, INPP5D, ANP32B, HSPA9, PDCD4, ECHS1, SNRNP40, LSM14A, PDCD6IP, CORO1A, TUBB4B, GORASP2, PRPS2, QDPR, CD86, ACOT13, SUPT6H, NAT10, DDX49, RAB5C, HADHB, DBN1, GTPBP1, EIF4G1, ELOC, ATP5F1C, CKAP5, PABPC1, CAPN1, ABI1, STRAP, NOC4L, TUBG1, AKAP8, ANXA7, UBAP2, FLII, ATAD2, STK10, ZNF326, APRT, CLINT1, CDC42, SNRPC, LMNB2, PSAT1, VAV2, NME1, HSD17B10, TOP2B, SBDS, IRF4, PPA1, PWP2, SLC1A5, TRAM1, DAZAP1, PPP6C, CLUH, RPF2, RIC8A, CCT5, EIF3A, THOC2, RBM4, NUDCD2, GMDS, HMGA1, GTF2I, CDC73, IARS1, POLR1B, RPL15, IDH1, RPL17, PCDHGC3, WDR75, ZMYM3, CPSF2, RDH14, COX6B1, H1-4, ATP5F1B, PIP4K2A, TRIM25, SNRPF, OAT, NPM1, IMMT, EIF3B, CARS1, FLOT1, XPNPEP1, CAPZB, NSUN2, HNRNPH3, RAB3GAP2, SUMO2, ARIH2, HBB, CCT2, SRSF7, RELA, RBM42, RAB3GAP1, PSIP1, ERGIC1, ZFPL1, TKT, SYNCRIP, EIF4G2, ERH, ALDH18A1, EIF2B3, AGL, PARP1, SERBP1, POLR2A, ASMTL, KIF22, TOP1, INSR, CELF2, PIK3R4, LASP1, NAP1L4, JUP, CTBP1, EIF2B5, BLVRB, SLC25A5, EWSR1, PPP2R1A, SEC16A, RPSA, PARK7, UAP1L1, ARHGEF1, NUP188, PYCR1, RPL30, TMX1, WDHD1, PPIF, RAB5B, CPNE3, SSU72, RBM39, IKBKG, CLK3, ENO1, KPNA2, BOP1, ACIN1, MRPL15, U2AF2, BMS1, IGF2BP3, NUP107, ABCB7, ATXN2L, PLXNC1, APOBEC3C, SPRR2E, SMARCC1, TSLIG3A, KRT16, RPS8, REL, NIP7, RPS27A, RBM8A, TAF15, ATP1B3, PCYT2, RRAS2, YIPF5, SLC7A5, LCK, RPL21, RPS13, FLI1, WDR3, MRTO4, ZMPSTE24, RAVER1, HSPA14, SEH1L, BCCIP, RAF1, LDHB, QKI, RSL1D1, PCMT1, MRPS17, HNRNPU, MSI2, PRPS1, CYB5R1, SAP18, KIF2C, SURF6, DSG1, OGT, POLR1E, SAP30, DDX31, NAP1L1, THYN1, SRP14, MCM4, RCC1, PTDSS1, HSPD1, YBX1, SAFB, NAA15, INPP5B, STK32C, DPYSL2, ZMYM4, TBL2, PSMA7, SAE1, SRRT, HMGB1, NOP56, PTRH2, MACROH2A1, RFC1, MAGOH, RNF40, CAND1, MAT2B, USP11, TCEA1, PCBP1, LAS1L, SPTAN1, PRPF31, EIF2B2, EZR, MAT2A, CSE1L, SLC25A12, PLEC, LCP1, EMD, TLN1, PSMA2, SLC25A10, RPS20, POGZ, YTHDC1, RAB7A, ACSF3, TSR1, LYN, GMPS, RPL5, WARS1, IPO9, CENPV, JAGN1, NUP153, PPP2R5D, CPSF7, RPS16, DECR1, XRCC5, TUBA4A, TMA16, MTA1, NUP160, WDR1, TOMM70, NAMPT, ADAR, WRNIP1, EMB, ILF3, LSM8, AKR1A1, TFEB, RPL4, SCFD1, SLC25A13, DYNC1I2, DDX17, MRI1, LSP1, UGP2, ANP32E, SDHA, MSH2, ACO2, ACTR1A, RUVBL1, SRSF9, PPP1CA, BSG, RTCB, SUCLA2, TIMM44, GTPBP4, PHB1, SRSF5, TARS1, PDHA1, RPL36AL, WAS, EIF6, PICALM, RAB11B, MVD, ACSL4, RAB8A, EPRS1, FUBP3, PSMC4, SLC25A3, THOC5, S100A8, KPNA6, SEC22B, DEK, RPL7A, CCT7, MBD1, HLA-DPA1, EIF3G, TXN, PRPF8, ANP32A, STXBP2, HLA-DPB1, CS, DHX9, COPG1, HELLS, HLA-DRB1, CHERP, ACSL3, SYK, CCT3, COPG2, TCL1A, RAB18, UBE2M, CD48, F5, RPL38, RACK1, IGSF8, DNAJA1, HNRNPA0, BCKDHB, CLSTN1, PPP2R5C, WEE1, RPS15A, SYNGR2, MAPRE1, KRR1, RPL27A, ADSL, PRMT3, CORO1B, TP53RK, H1-5, PDLIM1, RPL36, NIPSNAP1, PREP, RBM12B, PRDX1, GCDH, CCT8, GOT2, RPL12, NCCRP1, GSTK1, RASSF2, SCD, SMAD4, PHF6, ARF6, HNRNPA2B1, PM20D2, RPL18, TRIP13, L2HGDH, VIM, U2AF1, EVL, LBR, FERMT3, NUP62, SF3B3, RDH11, TIMCC, PABPC4, UTP20, PPAN, COPS5, AARS1, RBBP4, GLRX3, SUPT5H, TECR, LGALS1, DDX19A, ANAPC1, RIPOR2, MTPAP, ALPL, CD72, EIF2B4, CD79A, HLA-DQA2, CLTC, XRN2, RPS9, CDKN2C, QRICH1, KRT86, DLAT, AP1S1, TALDO1, EEF1B2, SERPINB3, HK2, ST14, AP2M1, NUDCD1, DENND4A, IST1, MBNL1, ARL1, ATP5F1A, XIRP1, HDAC1, HNRNPAB, SERPINB9, PPP1R8, PDIA6, SBSN, IK, MCM6, DDI2, FARSB, FBL, SRP9, WDR33, PELP1, VARS2, ELOB, S100A9, DIS3, POLD1, MS4A1, SCYL1, ATL3, TMPO, PSMC2, SUPT16H, LIG3, PPIG, PLEKHF2, DHX16, NUP93, UQCRC1, CARHSP1, PCDH9, ALDH9A1, USP22, TOMM40, YWHAZ, SF3B1, KIF5B, IQGAP1, VAV1, CRNKL1, SRSF3, NAA10, ZC3H14, MCM5, AGPS, NXF1, NOP14, GRB2, CHAMP1, AHSA1, LLPH, SMC3, GET4, CD70, IFI16, PDS5A, GNE, TRIM33, SLAMF6, B2M, RBBP6, DRG1, ATAD3A, NUDT21, PCK2, STRBP, AKAP13, EIF3E, CSNK1A1, RPS24, NELFB, AHCY, SFPQ, NLE1, CNBP, DUT, COPA, COPB1, TPP2, TLK2, CYFIP2, ICAM3, MMS19, SAMM50, TNPO3, RIPK1, USP7, PES1, RUFY1, LARP1, ESYT1, PPM1G, ARHGAP25, PLAA, RPS14, AP2B1, MTREX, CORO7, KRT14, PRKAR1A, RPS7, BAZ1B, TRMT10C, MTA2, SUCLG2, SMARCB1, UBXN1, FXR1, PCID2, CAPRIN1, DPM1, TM9SF3, PHPT1, CSDE1, ARF4, RBM28, GNB2, NT5C2, EDC4, BROX, NANS, EIF2B1, RAC2, NUBP2
Column: 41467_2021_27280_MOESM12_ESM.xlsx-Fig_2f-Unnamed_1

Paper: PMC8639842 (part 1 of 2)
